Source: Rummagene, which extracts columns of genes from supplementary tables. Genes are given as human symbols even where the study used another organism, and not in the table's order.

Genes (8): AGAP3, ECHS1, EFR3A, KRTAP10-4, MYOM2, NECAB1, WDR24, ZDHHC3
Column: 41397_2021_245_MOESM1_ESM.docx-5-Located_Gene; 41397_2021_245_MOESM1_ESM.docx-8-Gene; 41397_2021_Article_245.nxml--Gene
Caption: genotypes overlapping in the exome-sequencing data and genotyping array data in 126 samples (Table **S1**)  Supplementary tables and figures

Genes (10): AGAP3, ECHS1, EFR3A, KRTAP10-4, MYOM2, NECAB1, WDR24, WDR90, WFIKKN1, ZDHHC3
Column: 41397_2021_245_MOESM1_ESM.docx-6-Table_S7_Eight_genes_and_their_differently_expression_between_MI_groups_and_sham_groups_among_four_studies_1
Caption: genotypes overlapping in the exome-sequencing data and genotyping array data in 126 samples (Table **S1**)  Supplementary tables and figures

Genes (7): AGAP3, ECHS1, EFR3A, KRTAP10-4, MYOM2, NECAB1, ZDHHC3
Column: 41397_2021_245_MOESM2_ESM.xlsx-Sheet1-Unnamed_2
Caption: score plot from the best-performing model LightGBM and the result was listed in Table **S11**  Table S11. feature importance.xlsx

Paper: PMC8602039
